Paper: PMC6880587 (part 2 of 2)
Source: Rummagene, which extracts columns of genes from supplementary tables. Genes are given as human symbols even where the study used another organism, and not in the table's order.

Column: 13148_2019_755_MOESM1_ESM.xlsx-T4_Blood_T1_MPs-Unnamed_8
Caption: using Illumina’s Infinium HumanMethylation450K microarray (HM 450K array) with BS and oxBS-converted DNA (Fig. **1**)  Additional file 1. All Supplementary Tables (1–10), including descriptions
Genes (705): ABCA6, ABCC1, ABL2, ABLIM2, ACAT2, ACTN2, ADCYAP1R1, ADGRB1, ADGRL2, ADRA2C, AHI1, AIF1, AIRE, AKR1B10, ALKAL1, ALKAL2, ALX4, AMBN, AMER2, AMN, AMZ1, ANGPT2, ANKRD31, ANKRD52, ANKRD7, ANKRD9, APBA2, APH1A, ARAP2, ARF4, ARFGEF3, ARHGAP15, ARHGAP24, ARHGAP39, ARHGEF12, ARHGEF4, ARTN, ASB18, ASGR1, ASIC2, ASL, ASPG, ASTL, ATF1, ATF3, ATP2B1, ATP5MJ, ATP9A, B3GNT3, BANK1, BARHL2, BCAP29, BCL2L10, BCL6B, BHLHA15, BIRC3, BMAL2, BOLL, BPI, BRSK2, BTBD3, C11orf91, C12orf42, C17orf100, C19orf47, C1QTNF8, C1QTNF9, C1orf53, C2CD4C, C6orf118, CABCOCO1, CABP4, CACNA1B, CACNA1H, CACNA1I, CACNG3, CAPSL, CARD18, CASP8, CASS4, CCBE1, CCDC184, CCDC197, CCL28, CCND2, CCNL1, CD47, CDC123, CDC42BPB, CDC50B, CDH13, CDHR1, CDKAL1, CDKN1C, CDKN3, CEP152, CEP162, CFLAR, CHCHD1, CHD1L, CHRNA5, CHRNE, CHST1, CHST12, CHTOP, CIP2A, CIRSR, CLDN4, CLEC2L, CLRN3, CNIH3, CNOT8, CNTN5, CNTNAP1, CNTROB, COCH, COL14A1, COL9A2, COQ2, COQ6, COX10, COX6A2, COXFA4L2, CPLANE2, CPSF4L, CPXM2, CREBBP, CRELD2, CRHR2, CROCC, CTBP2, CTCFL, CTNNA2, CTSO, CX3CR1, CYBRD1, CYFIP1, CYP2A13, CYP2E1, CYP2J2, CYP51A1, CYP7A1, DAPK1, DCN, DCTD, DCUN1D4, DEAF1, DEPTOR, DIP2C, DIXDC1, DKK1, DLX1, DNAJB12, DNASE2, DNMBP, DNMT3A, DOCK9, DPEP3, DPYS, DRC5, DRD4, DYSF, EFCAB12, EHMT1, EIF3F, EIF4E3, ELK4, ELP1, EN1, EN2, ENOX1, EPB41, EPB41L3, ERH, ESRP1, ESRRB, ETNK2, ETS1, EXOC4, EXOG, EZR, FAM107B, FAM222A, FAM43B, FBRS, FBXO2, FCHO1, FERD3L, FERMT1, FEZF2, FGF11, FGGY, FHIP2B, FIBCD1, FLNB, FNDC1, FNTA, FOXO3, FOXQ1, FST, FTL, FZD6, GABRA6, GABRD, GAD2, GALNT9, GAS2, GAST, GATB, GBA3, GBX2, GCFC2, GGTA1, GHITM, GJA1, GLIPR1L2, GLRX3, GNG7, GPD1L, GPM6A, GPR135, GPR25, GPR35, GRIK3, GRIK4, GSC, GSE1, GSTM2, GSTP1, GSX2, GTF2A1L, GTPBP10, GTSF1, H1-1, HAPLN2, HCN2, HCN4, HCRTR2, HEPACAM, HERC6, HEXB, HILPDA, HLA-C, HLA-DRA, HLA-F, HLCS, HLX, HNMT, HNRNPF, HOXB9, HOXC4, HOXD11, HS3ST3B1, HSPB8, HTR1E, HTR6, HTRA4, ICOS, ID1, IFFO2, IFT57, IGF2, IGF2BP1, IGSF11, IHO1, IL20, IL26, IL9, ILDR1, IMPA1, INPP5A, IRAK3, IRX4, ISL1, ITPKA, ITPR3, JAG2, JAK2, JAKMIP3, JAZF1, KCNA2, KCND2, KCNF1, KCNG3, KCNJ12, KCNK10, KCNMB2, KCNN1, KCNS3, KCNU1, KCTD19, KIF16B, KIF1A, KLF4, KLF6, KLHL35, KNCN, KRT9, LAG3, LAPTM5, LDLRAD4, LEF1, LEMD2, LGALS8, LGR6, LHPP, LHX2, LHX3, LIFR, LIMA1, LIMD2, LMF1, LMO3, LOXHD1, LPAR2, LPAR3, LPAR6, LPP, LVRN, LYL1, LYPD5, LYPLA1, MACIR, MAD1L1, MAD2L2, MAP1LC3A, MAP1LC3C, MAP2, MAP3K9, MAP9, MAPK15, MAPKAPK2, MARCKSL1, MARK1, MARVELD2, MAX, MBNL2, MBOAT2, MCTP2, MDFI, MECOM, MEF2A, METTL24, MGAT5, MGAT5B, MGLL, MICAL2, MICAL3, MLC1, MMP17, MMS22L, MNX1, MPV17L, MRFAP1, MRGPRX4, MRPL27, MRPL35, MSI2, MSRB3, MSX1, MTMR7, MTRES1, MTUS1, MUC12, MYORG, MZF1, N4BP2L2, NCALD, NCAPH2, NCKAP5, NCOA2, NCOR2, NDUFAF5, NEDD1, NEK7, NEUROD6, NEUROG3, NID1, NINL, NISCH, NKD1, NKIRAS2, NKX2-6, NKX2-8, NLGN1, NLRP6, NOS2, NOSTRIN, NPHS2, NPR3, NPY1R, NR2C2, NR4A2, NRCAM, NRL, NRP1, NSL1, NSUN7, NTN1, NUDCD1, NUMBL, NXPH1, OBSCN, ODAD2, ODC1, ONECUT1, OPCML, OR10AD1, OR6B3, OR8B12, OTOL1, OXT, OXTR, P2RX2, PAK6, PAN2, PARD3B, PARVA, PCDH17, PCDH9, PCDHB15, PCDHB5, PCDHGA11, PCDHGB5, PCK1, PDE5A, PDE6B, PDLIM4, PDP1, PDPN, PELI2, PERM1, PGAM2, PHACTR1, PHF1, PHKB, PHLDA1, PHYHIPL, PITPNC1, PITPNM3, PITX2, PJVK, PLAG1, PLCE1, PLD3, PLEKHA2, PLOD2, PNPLA8, POMC, POU2F3, POU3F2, PPL, PPM1L, PRDM1, PRDM13, PRDM8, PRKAG2, PRPF18, PRR5L, PRRT1, PRSS22, PRSS41, PRSS48, PSTK, PTBP2, PTGDR, PTGES, PTH1R, PTH2, PTPRN, PTPRZ1, PWWP2A, PYDC1, RAB27A, RAPGEF6, RARRES1, RASAL1, RASGEF1C, RBP4, REC114, RETNLB, RFLNA, RGMA, RGS6, RHOJ, RHOU, RIMKLA, RIMKLB, RIPK2, RIPK4, RMDN2, RNASE4, RNASEL, RNF135, RNF207, RNF222, ROBO3, ROPN1B, RPL31, RPS6KA2, RRAGC, RSPH6A, RTCA, RTL10, RUFY1, RUNX2, RXFP3, RXRA, S100A2, SACK1A, SACS, SAMD3, SAMD4A, SAMTOR, SARDH, SATB1, SCHIP1, SCLY, SCN2A, SDCBP, SDK1, SELPLG, SEMA6A, SEMA6D, SERINC5, SERPINC1, SFRP1, SFRP2, SGCD, SGCE, SGCZ, SHANK1, SHISA3, SHROOM3, SIM1, SIN3B, SINHCAF, SLC10A2, SLC14A1, SLC17A8, SLC20A2, SLC25A16, SLC27A5, SLC2A5, SLC35G2, SLC38A9, SLC39A4, SLC44A4, SLC47A1, SLC5A8, SLC6A5, SLC7A10, SLC8A2, SLITRK3, SMIM15, SMOC2, SMPD3, SNTB1, SOX1, SOX11, SOX21, SOX6, SP3, SPACA7, SPATA13, SPATA7, SPATA9, SPPL3, SPRY2, SPRY4, SRCIN1, SRSF4, SRSF7, SSTR5, STUM, STX2, STXBP5L, SULT6B1, SUPT3H, SUSD1, SVEP1, SYNPR, SYT5, TAF7, TAFA4, TAP2, TBC1D1, TBC1D8, TBCD, TCF24, TCOF1, TEAD1, TECRL, TECTA, TECTB, TENM2, TENM4, TESC, TESPA1, TFAP2B, TFCP2L1, TGFBR3, THPO, TIAM2, TIMM50, TINAGL1, TLK1, TLR5, TMCC2, TMEM132C, TMEM132D, TMEM138, TMEM174, TMEM18, TMEM181, TMEM233, TMEM273, TMEM64, TMIE, TMPRSS4, TMTC3, TNFRSF11B, TOP3B, TP73, TPM1, TPSAB1, TRA2B, TRAPPC10, TRIM56, TRIO, TRIP6, TRMT1, TRNP1, TRPA1, TRPM2, TRPM8, TRPS1, TSLIG3B, TXN2, UBE2D2, UBE2E1, UBE3D, UBR2, UBR5, UBTF, UGGT1, UGT3A1, UNCX, USP25, USP6NL, UTP20, VAPA, VARS1, VCAN, VIPR2, VIRMA, VOPP1, VPS13B, VPS13C, VPS13D, VRK1, VSIG10L, VTI1B, VWA3B, WAPL, WDFY4, WDTC1, WFDC10B, WFIKKN1, WHR1, WNK4, WNT3A, WNT5A, WT1, YTHDC1, ZC3H12D, ZC3H14, ZCRB1, ZFAND2A, ZFP3, ZFP36L2, ZFP37, ZFP62, ZIC2, ZMAT2, ZNF10, ZNF154, ZNF180, ZNF215, ZNF274, ZNF345, ZNF419, ZNF425, ZNF471, ZNF496, ZNF512B, ZNF518B, ZNF577, ZNF578, ZNF639, ZNF653, ZNF676, ZNF776, ZNF814, ZPLD1

Column: 13148_2019_755_MOESM1_ESM.xlsx-T4_Blood_T1_MPs-Unnamed_10
Caption: using Illumina’s Infinium HumanMethylation450K microarray (HM 450K array) with BS and oxBS-converted DNA (Fig. **1**)  Additional file 1. All Supplementary Tables (1–10), including descriptions
Genes (369): ABCA6, ACAT2, ACTN2, ADARB2, ADCY9, ADCYAP1R1, ADGRB1, AIRE, AKR1B10, ALKAL1, ALKAL2, ALX4, AMBN, ANKRD31, ANKRD52, AOPEP, ARAP2, ARF4, ARFGEF3, ARHGAP15, ARHGAP24, ARHGEF12, ARK2C, ASB18, ASGR1, ASPG, ASTL, ATF1, ATP9A, B3GNT3, BCL2L10, BCL6B, BMAL2, BPI, BRSK2, C11orf91, C1QTNF9, C1orf53, C2CD4C, CABCOCO1, CACNA1B, CACNG3, CCBE1, CCDC186, CCDC60, CCL28, CDC42BPB, CDH13, CDHR1, CDKAL1, CEP152, CHCHD1, CHD1L, CHRNA5, CHST12, CLEC2L, CLRN3, CNIH3, CNOT8, CNTNAP1, COL14A1, COL9A2, COQ2, COX10, COX6A2, COXFA4L2, CRHR2, CROCC, CTCFL, CYFIP1, CYP2A13, CYP2E1, CYP2J2, CYP7A1, DACT3, DAPK1, DDIT4, DEAF1, DEPTOR, DIP2C, DKK1, DNMBP, DPYS, DRC5, DRD4, EFCAB12, EHMT1, EIF3F, ELP1, ENC1, ETNK2, FAM107B, FAM161B, FAM222A, FAM43B, FBRSL1, FBXL18, FBXO2, FERMT1, FGF11, FHIP2B, FIBCD1, FLG, FNDC1, FNTB, FTL, GABRA6, GABRD, GALNT9, GAST, GATB, GCFC2, GGTA1, GHITM, GJA1, GLIPR1L2, GNB1L, GNG7, GPD1L, GPR135, GPR25, GTSF1, HAPLN2, HCN2, HCN4, HCRTR2, HDAC1, HHIP, HLA-C, HLA-DRA, HLCS, HOXB9, HOXC4, HOXD11, HOXD8, HS3ST3B1, HSPB8, HTR1E, HTRA4, ICOS, IFFO2, IGF1R, IGF2R, IL17D, IL20, IL9, ILDR1, INPP5A, IRX4, ITPR3, JAK2, JAZF1, KCND2, KCNJ12, KCNN1, KCNS3, KIF16B, KIF1A, KLF4, KLHL35, KNCN, KRT9, LHX2, LIMD2, LMF1, LMO3, LMTK2, LPAR2, LPP, LVRN, LYPD5, LYPLA1, MACIR, MAML3, MAP9, MAPK15, MAST1, MDFI, METTL24, MICAL2, MMP17, MRFAP1, MRGPRX4, MTMR7, MUC12, MUC17, MYORG, NCOA2, NECAB1, NEUROD6, NID1, NINL, NISCH, NKD1, NKX2-6, NLGN1, NLRP6, NPHS2, NPR3, NR2C2, NRL, NSUN7, NUDT5, NXPH1, ODAD2, OR10AD1, OR6B3, OXT, OXTR, PARVA, PAX5, PCDH17, PCDHB15, PCDHB5, PCK1, PELI2, PERM1, PGAM2, PHACTR1, PLD5, PLEKHA2, PNPLA8, POU2F3, PPL, PPM1L, PPP1R16A, PRDM8, PRKAG2, PRPF18, PRPH2, PRRT1, PRSS22, PRSS41, PSTK, PTBP2, PTGDR, PTH1R, PTH2, PTPN21, PTPRN, RASAL1, RASGEF1C, RBP4, REC114, RETNLB, RGS6, RHOJ, RHOU, RIMKLA, RIPK2, RIPK4, RNASEL, RNF139, RNF207, RPS6KA2, RTP5, RXFP3, S100A2, SACS, SAMTOR, SCHIP1, SCLY, SERINC5, SERPINC1, SFRP2, SFSWAP, SGCZ, SHANK1, SHROOM3, SIM1, SIN3B, SKIDA1, SLC16A1, SLC20A2, SLC25A16, SLC27A5, SLC44A4, SLC47A1, SLC5A8, SLC6A5, SLC7A10, SLC8A2, SLCO1B3, SLITRK3, SMPD3, SND1, SOX11, SPATA9, SPPL3, SRBD1, SRCIN1, SRSF4, SRSF7, STON1-GTF2A1L, STUM, STX8, STXBP5L, SULT6B1, SUSD1, SVEP1, SYT5, TAF7, TAL1, TBC1D1, TBC1D22A, TBC1D8, TBCD, TEAD1, TECTA, TENM2, TFCP2L1, THPO, TIAM2, TIMM50, TINAGL1, TLK1, TLR5, TMEM132C, TMEM132D, TMEM154, TMEM26, TMEM273, TMIE, TOP3B, TRA2B, TRAPPC10, TRHDE, TRIO, TRPM2, TRPM8, TRPS1, TTC1, TXN2, UGT3A1, USP25, UST, UTP20, VARS1, VIPR2, VOPP1, VSIG10L, VTI1B, VWA3B, WDFY4, WDTC1, WFIKKN1, WNK4, WNT3A, WNT5A, ZC3H12D, ZFAND2A, ZFP37, ZFP62, ZMAT2, ZNF10, ZNF154, ZNF180, ZNF215, ZNF345, ZNF425, ZNF471, ZNF512B, ZNF551, ZNF578, ZNF639, ZNF653, ZNF704, ZNF814, ZPLD1

Column: 13148_2019_755_MOESM1_ESM.xlsx-T5_Blood_T2_MPs-Unnamed_8
Caption: using Illumina’s Infinium HumanMethylation450K microarray (HM 450K array) with BS and oxBS-converted DNA (Fig. **1**)  Additional file 1. All Supplementary Tables (1–10), including descriptions
Genes (657): A4GNT, ABCB6, ACAD8, ACP5, ACTRT2, ADAM11, ADAMTS10, ADAMTSL3, ADCY9, ADGRA2, ADIPOQ, ADPRS, ADTRP, AKR1B1, AKR7A3, ALDH2, ALG10, ALK, ALX4, AMOTL1, ANAPC4, ANKMY2, ANKRD28, ANKRD50, ANKRD55, ANKRD62, ANKS3, APOM, ARG1, ARGLU1, ARHGAP45, ARL6IP4, ARSB, ART4, ASB13, ASRGL1, ASTN2, ATAD3C, ATG14, ATG3, ATP2B2, ATP8A1, B3GNT6, B4GALNT4, BANP, BCAS3, BCL3, BMP8B, BMPER, BMS1, BNC2, BRF2, BRSK2, BSND, BTBD17, BTG2, C11orf87, C12orf71, C19orf25, C1QTNF8, CA10, CACNA1G, CACNA1H, CALCOCO1, CALCR, CALHM6, CAMKV, CBLN4, CCDC33, CCDC8, CCDC81, CCND1, CCNH, CD14, CD200R1L, CD300C, CD300LF, CD9, CDC25B, CDC34, CDC42EP2, CDC5L, CDH13, CDH7, CDK3, CDT1, CEACAM21, CEP70, CERT1, CFAP206, CFAP92, CHN2, CHSY1, CIROZ, CLDN25, CLDN9, CLEC3B, CLIP2, CLMB, CNIH3, CNTN4, CNTNAP4, COL18A1, COL1A1, COL23A1, COL4A1, COMMD10, CORT, COX7A2L, CPAMD8, CPLX1, CPNE7, CPOX, CRB2, CRISPLD2, CRYM, CRYZL1, CSMD1, CSNK1E, CSTPP1, CTBP2, CTRB1, CYP2E1, CYP2W1, CYP4F11, CYYR1, DCAF4L1, DCHS2, DDX18, DELE1, DERA, DHCR24, DIAPH3, DIRAS3, DLG4, DLGAP2, DLX2, DMXL2, DNAH5, DNAH8, DNAJB6, DNAJC6, DOK7, DPM3, DPP10, DPYSL5, DRD3, DSCAM, DUSP5, DYNC1LI2, DYRK4, E2F7, ECT2L, EHMT2, EIF1AD, EIF4E3, ELF3, ELOVL6, EMC2, ENGASE, ENOX1, ENPP7, EPB42, EPGN, EPHA10, EPHA6, EPHB3, ERC2, ERGIC2, ERICH6B, ERVV-2, ESPN, ESPNL, F3, FAM216B, FAM221A, FANCI, FBRSL1, FERMT2, FEV, FGFR2, FHL3, FLNC, FRMD1, FRMD4A, FRMD6, FUCA1, FZD7, FZR1, GAD1, GADD45B, GALNT13, GALNT15, GALNT16, GALNT4, GALNT7, GARIN2, GCNT4, GEMIN6, GFI1, GIT2, GJA3, GLI2, GLI3, GLIPR1L2, GNG2, GNG4, GP2, GPBP1, GPER1, GPR132, GPR156, GPR161, GPR55, GRAMD1C, GRID2IP, GSDMD, GSE1, GSG1L, GTF2IRD1, GTPBP3, GXYLT2, HBM, HDAC4, HDAC7, HELT, HEXD, HGFAC, HK2, HLA-DPA1, HLF, HMGA1, HMGA2, HOXB3, HOXD8, HPSE2, HRC, HRH3, HS3ST1, ID1, ID2, IFITM10, IGF1R, IGLL1, IL12B, IL18R1, IL9, INHBA, INTS6, IRF5, IRF7, IRF8, IRGC, IRX2, IRX4, ISOC2, ITGB1BP1, ITGB5, ITM2C, JARID2, KAZN, KCNAB1, KCNE1, KCNIP2, KCNK15, KCNK17, KCNK9, KCNMB1, KCNQ2, KCP, KCTD14, KDM2B, KHDRBS2, KIF5C, KIFC3, KLHL28, KLHL31, KRABD1, KRT74, LANCL2, LATS2, LDB1, LDB2, LDHC, LEMD2, LEPR, LGI2, LHFPL2, LKAAEAR1, LPCAT1, LRRC66, LRRN2, LSM6, LYPD1, LYPLAL1, LZIC, MAB21L1, MAD1L1, MAD2L1, MAL2, MANEA, MAP2K5, MAP3K20, MAS1, MCCD1, MCOLN2, MED12L, MED24, MED28, MEF2C, MEGF10, MEIS2, MELTF, MESD, METTL15, METTL17, MFF, MGA, MGAT5B, MICAL1, MICAL2, MKI67, MKX, MLF2, MLN, MN1, MROH6, MRPL18, MRPL28, MRPL55, MSX1, MTCL1, MTG1, MTRR, MUC2, MUC5AC, MUSK, MYL12B, MYL9, MYO15A, MYO1C, MYOM2, MYRIP, NAALAD2, NANOS1, NBEA, NEFH, NEO1, NEUROD2, NFASC, NFATC2IP, NFATC3, NFIB, NFIX, NHSL1, NID1, NKAIN1, NKD2, NKX2-6, NKX6-2, NLRP14, NOM1, NOTCH4, NPHS2, NPTX2, NR2F2, NRG1, NRIP2, NSG1, NSUN2, NT5C1B, NTN1, NTN4, OGN, OIT3, OMP, OPCML, OR10H2, OR2G2, OR2T6, OR4X1, OR5AS1, OR5B21, OR5D18, OR9I1, OR9Q1, OSBPL8, OSGIN1, OTUB2, P2RX2, P2RX5, PABPC1L, PABPN1L, PAFAH1B1, PALM, PAPSS2, PAQR3, PARP12, PCBP4, PCDHA3, PCDHB1, PCED1B, PCNX1, PCSK1, PDCD1, PDE1C, PDE4D, PDE6B, PDE7A, PDPN, PELI2, PERM1, PFDN5, PGAP6, PGF, PGPEP1L, PHF20, PHYHD1, PITPNM3, PIWIL1, PKD1L3, PKP1, PLAT, PLCB2, PLEKHM3, PLEKHO2, PLIN5, PLLP, PLPP2, PNLIPRP2, PNMA8B, POU2F3, POU4F3, PRAMEF5, PRDM10, PRDM11, PRKAG2, PRKD1, PRMT6, PROX1, PRR14, PRR3, PRRT1, PRRT4, PRRX1, PRSS53, PSMA8, PSMB7, PSMC6, PSORS1C1, PTGER1, PTH1R, PTN, PTPRN2, PVALB, PXDN, RAB1B, RAB27A, RAB36, RAB37, RAET1G, RAP1GAP, RAPGEF4, RARRES1, RARRES2, RASL12, RAVER1, RBFOX3, RELT, RESP18, RET, RETREG1, RFLNA, RGS10, RHBDL1, RHOQ, RIMS2, RINL, RIOK2, RNF180, RNF216, RPH3AL, RPL5, RPS6KA2, RPTOR, RRAGC, RREB1, RUFY1, RUNX2, RUNX3, RYR1, S100B, S100P, SBK3, SCN5A, SCRG1, SDHAF3, SDS, SEMA3B, SEMA3E, SEMA5B, SEMA6A, SEZ6, SGCE, SGSM2, SH2D4A, SH3GL3, SHANK2, SHH, SHISA6, SHROOM3, SLC12A1, SLC16A3, SLC16A4, SLC16A6, SLC17A6, SLC22A31, SLC25A18, SLC25A2, SLC25A31, SLC27A1, SLC35F6, SLC38A4, SLC39A8, SLC45A4, SLC5A8, SLC7A8, SLC9D1, SLITRK6, SMAD6, SMG9, SMIM11, SMIM13, SMIM7, SMOC2, SNAP25, SNAP91, SNRNP48, SNTG2, SORBS1, SOX1, SOX13, SP8, SPATA19, SPATS2, SPEG, SRC, SRP9, SRXN1, SSTR5, STC2, STEAP3, STMN2, STON2, STX16, STX2, SUN2, SYNPO2, TARM1, TCF3, TENM2, TET1, TEX14, THEM5, THRB, THRSP, TIMP2, TJP1, TLX1, TM9SF3, TMCO1, TMEM106C, TMEM140, TMEM200C, TMEM266, TMEM44, TMEM63C, TMEM9, TMTC1, TNFAIP8, TNK2, TNNT3, TNR, TNXB, TOLLIP, TP53INP1, TPH2, TRABD, TRAF3IP2, TRAF6, TRAM1L1, TRIM15, TRIM26, TRIM38, TRIM40, TRIM61, TRIM9, TRIO, TRPC3, TRPS1, TRRAP, TSC22D2, TSGA13, TSPEAR, TTYH1, TUBGCP2, TWF1, TWSG1, UBE2H, UGP2, ULK2, UNC13B, UPF2, USP7, UVRAG, UXS1, VANGL2, VGLL4, VOPP1, VSTM1, VSTM5, VSX1, WDFY1, WDR45B, WDR81, WDR87, WIPI2, WNT2B, WNT8B, XRCC4, XYLT1, YBX2, YWHAQ, ZBTB25, ZBTB43, ZBTB46, ZC3H12C, ZCCHC9, ZDHHC8, ZEB1, ZFP36L1, ZFP42, ZIM2, ZNF12, ZNF280D, ZNF354C, ZNF418, ZNF497, ZNF577, ZNF670, ZNF687, ZNF727, ZNF778, ZNG1B, ZSCAN20, ZSCAN4, ZXDC

Column: 13148_2019_755_MOESM1_ESM.xlsx-T5_Blood_T2_MPs-Unnamed_10
Caption: using Illumina’s Infinium HumanMethylation450K microarray (HM 450K array) with BS and oxBS-converted DNA (Fig. **1**)  Additional file 1. All Supplementary Tables (1–10), including descriptions
Genes (335): A4GNT, ABCA7, ABCB6, ACSL1, ADAMTS2, ADARB2, ADCY9, ADGRA2, ADGRD1, ADIPOQ, AKR1B1, AKR7A3, ALX4, AMOTL1, ANKMY2, ANKRD28, ANKS3, ANO8, AP3B2, APC2, APOM, ARSG, ASAP1, ATAD3C, ATG14, ATG3, ATP6V1A, B3GNT6, B4GALNT4, BAHCC1, BCL3, BMP8B, BMPER, BNC2, BRSK2, BTBD17, BTG2, C11orf87, C12orf71, C8orf34, CALHM6, CAMKV, CAPN5, CBLN4, CCDC33, CCDC8, CCDC85A, CCND1, CD9, CDH13, CDH4, CDK3, CDT1, CENPP, CEP70, CFAP92, CHSY1, CLDN25, CLMB, CNGB1, COG7, COL23A1, COL4A1, COL5A1, COMMD10, CPAMD8, CPLX1, CPOX, CRB2, CREB3L2, CRISPLD2, CRYM, CSMD1, CSMD2, CTRB1, CTXN2, CYP2E1, CYYR1, DERA, DGKI, DHCR24, DIP2C, DIRAS3, DLGAP2, DMXL2, DNAH8, DPYSL5, DSCAM, DUSP5, DYNC1LI2, E2F7, EBF3, ENPP7, EPHA10, ERC2, ERICH6B, ESPN, ESPNL, F3, FAM168A, FBRSL1, FEV, FHL3, FRMD4A, FUCA1, FZR1, GALNT13, GALNT15, GALNT7, GCSAML, GEMIN6, GFI1, GLI2, GLI3, GLIPR1L2, GNG2, GNG7, GOLGA6L6, GPR39, GPR55, GRID2IP, GSDMD, GSG1L, GXYLT2, HBM, HDAC4, HECW1, HEXD, HK2, HLA-DPA1, HLF, HOXB3, HOXD8, HRC, HRH3, HS3ST1, HS3ST3B1, IGF1R, IL9, INPP5A, IRF8, ITFG2, ITPR3, JPH2, KCNAB1, KCNK15, KCP, KCTD14, KHDRBS2, KIF19, KIF5C, KLF7, KLHL28, KLHL31, LAP3, LATS2, LDB1, LGI2, LHFPL2, LOXL2, LPCAT1, LRRC66, LSM6, LYPLAL1, LZIC, MAD2L1, MAL2, MCOLN2, MCU, MED12L, MEGF10, MESD, MICAL2, MKX, MNT, MROH6, MSX1, MTCL1, MTG1, MUC13, MUC2, MYO15A, MYRIP, NEFH, NFIX, NHSL1, NID1, NKD2, NLRP14, NOM1, NPHS2, NPTX2, NTN1, NTN4, OPCML, OR2T6, OR4X1, OR5AS1, OR5D18, OR9Q1, OTUB2, OTX2, PABPC1L, PAFAH1B1, PAQR3, PARP12, PCDHB1, PCSK1, PDE1C, PDE4D, PDE7A, PELI2, PGAP6, PHF20, PIWIL1, PKD1L1, PKD1L3, PLCB2, PLEKHO2, PLLP, PNLIPRP2, POLE, POU2F3, PRAMEF5, PRDM11, PRKD1, PRMT6, PROX1, PRR14, PRRT4, PRSS53, PSMB7, PSORS1C1, PTGER1, PTH1R, PTPRG, PVALB, RAB36, RARRES2, RBFOX3, RESP18, RETREG1, RGS10, RHBDL1, RHOQ, RIMS4, RINL, RPH3AL, RPL5, RSBN1L, RUNX3, S100B, S100P, SBF2, SDHAF3, SEMA3E, SEMA3F, SEMA5B, SEMA6B, SH3BP4, SHANK2, SHROOM3, SLC16A4, SLC25A18, SLC25A2, SLC27A1, SLC2A1, SLC35F6, SLC45A4, SLC5A8, SLC9D1, SMG9, SMIM11, SNRNP48, SNTG2, SOX1, SOX13, SPATS1, SPATS2, SPEG, SRC, STC2, SUN2, TARM1, TBC1D16, TENM2, TET1, THEM5, THRSP, TIMP2, TLX1, TM9SF3, TMEM140, TMEM200C, TMEM266, TMEM63C, TMTC1, TNFAIP8, TNPO3, TNR, TNXB, TOLLIP, TPH2, TRAM1L1, TRIM15, TRIM26, TRIM27, TRIM38, TRIM40, TRIM61, TRIO, TRPS1, TRRAP, TSGA13, TWF1, TWSG1, UCK2, USP7, VOPP1, VSTM1, VSTM5, WDFY1, WDR45B, WNT8B, YBX2, YWHAQ, ZBTB46, ZC3H12C, ZDHHC8, ZFP42, ZNF418, ZNF497, ZNF687, ZNF778, ZSCAN4

Column: 13148_2019_755_MOESM1_ESM.xlsx-T6_Blood_GW-significant_probes-Unnamed_7
Caption: using Illumina’s Infinium HumanMethylation450K microarray (HM 450K array) with BS and oxBS-converted DNA (Fig. **1**)  Additional file 1. All Supplementary Tables (1–10), including descriptions
Genes (224): AANAT, AARS2, ACTR6, ADGRG1, ADIPOQ, ADRA2C, AKR1B1, ALK, APLF, APOM, ARIH1, ARL15, ARL6IP6, ARPC2, ASTN2, ATG3, ATL2, ATL3, ATP5MC1, ATRN, BMP8B, BRIX1, C19orf53, C1QTNF8, CABP4, CASP7, CBLN4, CBS, CCDC12, CCKAR, CD5, CD9, CDC25B, CDKN1C, CDT1, CHMP1A, CHN2, CHRM4, CISD1, CITED2, CLDN19, CLDN24, CMIP, CNIH4, CNR1, COL1A1, COL23A1, COLGALT1, CPOX, CRB2, CTCF, CTDP1, CYP2W1, DAW1, DBF4, DLGAP2, DLX2, DOK7, E2F8, EFCC1, EHMT2, EIF1, ELF3, EMC8, EPB42, EPHA6, ERBB3, F2RL3, F3, FAM91A1, FANCI, FGFR2, FLNC, FLYWCH1, FOXC1, FRMD1, FZR1, GAPDH, GNB1, GPR63, GSDMD, GSG1L, HDAC7, HDGFL1, HEPACAM, HEXD, HGD, HLA-A, HMGA1, HRH3, ID1, IL12B, INSM2, IRF1, IRF7, IRGC, IRX4, KCNIP2, KCNJ8, KCNQ2, KCTD13, KDM2B, KDM8, LAMTOR2, LRRC47, LRRFIP2, LSM6, LYPD1, LYST, MAD2L1, MAP2K7, MAP4K1, MAPRE2, MED28, MEGF10, MEGF8, MELTF, METTL15, METTL17, MEX3D, MFF, MICAL1, MLF2, MLN, MN1, MTCL1, MTG1, MTRR, MUC2, MYO15A, NANOS1, NCAM1, NEUROD2, NIN, NKX2-6, NKX6-2, OR2T6, OR9I1, OSBPL8, OTUB2, PAPSS2, PAQR3, PCCA, PDE6B, PDIA2, PELI2, PFKFB3, PGD, PHYKPL, PILRB, PLCB2, PLPP2, POC5, PTCH1, PTPN1, PXDN, RAB30, RAI1, RARRES1, RCOR2, RIOK2, RNASEH2A, RNF216, RPS15, RPS6KA2, RPSA, S100P, SBK2, SCRG1, SCYL2, SEMA3B, SF3B1, SFRP2, SGSM2, SHH, SHISA6, SHROOM3, SLC12A9, SLC27A1, SLC30A2, SLC46A3, SLC9B1, SMG9, SMIM19, SNAP25, SNRPE, SPATA19, SPEG, STC2, STON2, TBX19, TCF7L2, TEAD1, TEX2, TGFB3, TMEM266, TMEM9, TOLLIP, TRABD, TRAF3IP2, TSN, TTC3, TUBGCP3, UBALD2, ULK2, UNC13A, UROC1, USP38, VWA7, XYLT1, YBEY, ZBTB21, ZC3H12C, ZDHHC8, ZNF112, ZNF337, ZNF354C, ZNF439, ZNF497, ZNF507, ZNF610, ZNF670, ZNF778, ZNF843

Column: 13148_2019_755_MOESM1_ESM.xlsx-T6_Blood_GW-significant_probes-Unnamed_9
Caption: using Illumina’s Infinium HumanMethylation450K microarray (HM 450K array) with BS and oxBS-converted DNA (Fig. **1**)  Additional file 1. All Supplementary Tables (1–10), including descriptions
Genes (105): AARS2, ADAMTS2, ADIPOQ, AKR1B1, APLF, APOM, ARIH1, ARL15, ASAP1, ATG3, ATL3, BMP8B, C19orf53, CBLN4, CBS, CCDC12, CCKAR, CD9, CDT1, CISD1, CNIH4, COL23A1, COL5A1, COLGALT1, CPOX, CRB2, CTCF, DLGAP2, E2F8, EFCC1, EXTL1, F2RL3, F3, FAM91A1, FBRSL1, FZR1, GAPDH, GMDS, GNB1, GPR39, GSDMD, GSG1L, HDGFL1, HEXD, HRH3, INPP5A, INSM2, JPH2, KCNJ8, KCTD13, LAP3, LRRC47, LSM6, LYST, MAD2L1, MAP2K7, MEGF10, MEGF8, MNT, MTCL1, MTG1, MUC2, MYO15A, NANP, NKX2-6, OR2T6, OTUB2, PAQR3, PEBP4, PELI2, PGD, PHYKPL, PLCB2, POC5, PRDM11, PTPN1, PTPRG, RABL3, RAI1, RNASEH2A, RPS15, SATB2, SBK2, SHROOM3, SLC12A9, SLC27A1, SMG9, SNRPE, SPEG, TBX19, TEAD1, TEX2, TGFB3, TMEM266, TOLLIP, TSN, TUBGCP3, UNC13A, USP38, VWA7, ZC3H12C, ZDHHC8, ZNF497, ZNF778, ZNF843

Column: 13148_2019_755_MOESM1_ESM.xlsx-T9_GRN-Unnamed_2
Caption: using Illumina’s Infinium HumanMethylation450K microarray (HM 450K array) with BS and oxBS-converted DNA (Fig. **1**)  Additional file 1. All Supplementary Tables (1–10), including descriptions
Genes (20): APOE, CD28, CD47, CD80, CDKN1C, EPAS1, ETV5, FOS, ICOSLG, IL6, MEF2A, OXT, PITX2, PRF1, SPRY2, TLR4, TNFRSF4, TRPV1, UNC93B1, ZNF395

Column: 13148_2019_755_MOESM1_ESM.xlsx-T9_GRN-Unnamed_4
Caption: using Illumina’s Infinium HumanMethylation450K microarray (HM 450K array) with BS and oxBS-converted DNA (Fig. **1**)  Additional file 1. All Supplementary Tables (1–10), including descriptions
Genes (20): ATF3, CD47, DCC, EPAS1, FOXP1, GSK3B, HRH1, JUN, LPIN1, MAPK1, MGAT5, MYC, NCOR2, NOS1, OXT, PAWR, RARA, SIAH1, SMARCA2, TRPV1

Column: 13148_2019_755_MOESM1_ESM.xlsx-T9_GRN-Unnamed_6
Caption: using Illumina’s Infinium HumanMethylation450K microarray (HM 450K array) with BS and oxBS-converted DNA (Fig. **1**)  Additional file 1. All Supplementary Tables (1–10), including descriptions
Genes (20): APOE, BMP4, CXCL12, EGF, KLK3, MSX2, NFATC1, NOG, OCLN, PAX7, PGF, PRDM16, PTN, RHOB, ROCK2, SIX1, SPARC, TBX5, UNC5A, VCAN

Column: 13148_2019_755_MOESM1_ESM.xlsx-T9_GRN-Unnamed_8
Caption: using Illumina’s Infinium HumanMethylation450K microarray (HM 450K array) with BS and oxBS-converted DNA (Fig. **1**)  Additional file 1. All Supplementary Tables (1–10), including descriptions
Genes (19): DKK1, HCN4, IGF2, KLF4, NRP1, OXT, PITX2, POU3F2, PRDM1, RUNX2, SATB1, SFRP1, SGCD, SGCE, SOX11, TFCP2L1, TNFRSF11B, WNT3A, WT1

Column: 13148_2019_755_MOESM1_ESM.xlsx-T9_GRN-Unnamed_10
Caption: using Illumina’s Infinium HumanMethylation450K microarray (HM 450K array) with BS and oxBS-converted DNA (Fig. **1**)  Additional file 1. All Supplementary Tables (1–10), including descriptions
Genes (20): GFI1, HELT, HMGA1, INHBA, LEPR, MEF2C, NFATC3, NOTCH4, NR2F2, PROX1, PTH1R, RUNX2, RUNX3, SHH, SMAD6, SRC, TCF3, THRB, TIMP2, TRAF6

Column: 13148_2019_755_MOESM1_ESM.xlsx-T10_Correlation-Unnamed_1
Caption: using Illumina’s Infinium HumanMethylation450K microarray (HM 450K array) with BS and oxBS-converted DNA (Fig. **1**)  Additional file 1. All Supplementary Tables (1–10), including descriptions
Genes (14): ACSL1, ACTR3C, ASPG, C3, CHRNB1, FRAT1, NHSL3, OXT, PIEZO1, PRSS22, RHBDF2, SPARC, TMC8, VWA7

Column: 13148_2019_Article_755.nxml--Gene
Caption: and 21 DMRs associated with conversion to AD at baseline and follow-up, respectively (Table **4**)  Differentially methylated regions in bloodBaselineLDLRAD4ZNF154PRRT1SYMPK; RSPH6ATENM3GLIPR1L2; CAPS2GPR35ZMAT2ZNF649-AS1; ZNF577ULK1SLC44A4OXTFAM222ACYBRD1RUNX2Follow-upGSDMDIRGCLINC01149RUFY1RAD51B; LOC100996664LOC105372397; MAP4K1KHDRBS2STAG3L5P-PVRIG2P-PILRB; STAG3L5P; PMS2P1ISOC2RARRES2LINC01169TRAM1L1LDHCZNF337-AS1; NANPIFT74; IFT74-AS1MIR3659LINC01983HEXDGNG7F11-AS1
Genes (22): CYBRD1, FAM222A, GNG7, GPR35, GSDMD, HEXD, IRGC, ISOC2, KHDRBS2, LDHC, LDLRAD4, OXT, PRRT1, RARRES2, RUFY1, RUNX2, SLC44A4, TENM3, TRAM1L1, ULK1, ZMAT2, ZNF154
